Paper: PMC7933820 (part 3 of 4)
Gene lists read by software from the paper's tables and supplementary files (Rummagene). Names were converted to human gene symbols, whatever the organism studied; row order is not kept.

Column: EMMM-13-e13257-s007.xlsx-MoCA_total_-_all_PD_patients-Gene_name; EMMM-13-e13257-s007.xlsx-MoCA_total_-_LRRK2-_PD_patients-Gene_name; EMMM-13-e13257-s007.xlsx-MoCA_total_-_LRRK2_PD_patients-Gene_name; EMMM-13-e13257-s007.xlsx-UPDRS-III_-_all_PD_patients-Gene_name; EMMM-13-e13257-s007.xlsx-UPDRS-III_-_LRRK2-_PD_patients-Gene_name; and 1 more
Caption: significant; Fig 5B. All correlation scores, P‐ and q‐values can be found in Dataset **EV6**  Dataset EV6  Click here for additional data file
Genes (2138): A1BG, A2M, A2ML1, AARS1, ABCB1, ABCC2, ABHD14B, ABI3BP, ACAA2, ACADM, ACAN, ACAT1, ACAT2, ACE, ACE2, ACLY, ACO1, ACO2, ACOX1, ACP2, ACP3, ACSM2B, ACTBL2, ACTG2, ACTN1, ACTN4, ACTR2, ACTR3, ACVR1, ACVR1B, ACY1, ACY3, ACYP1, ADAM10, ADAM22, ADAM8, ADAM9, ADAMDEC1, ADAMTS1, ADAMTS17, ADAMTSL2, ADAMTSL3, ADAMTSL4, ADGRB3, ADGRF1, ADGRF5, ADGRG1, ADGRG2, ADGRG6, ADGRL1, ADGRL2, ADGRL3, ADGRL4, ADH5, ADH6, ADIPOQ, ADIRF, ADK, ADM, ADRM1, AEBP1, AFM, AGA, AGBL3, AGRN, AGT, AGTR1, AHCY, AHNAK, AHNAK2, AHSG, AIF1L, AIFM1, AK1, AK2, AKAP9, AKR1A1, AKR1B1, AKR1B10, AKR1C2, AKR1C3, AKR7A2, AKR7A3, ALAD, ALB, ALCAM, ALDH1A1, ALDH1A3, ALDH1L1, ALDH2, ALDH3A1, ALDH4A1, ALDH6A1, ALDH7A1, ALDH8A1, ALDH9A1, ALDOA, ALDOB, ALDOC, ALPI, ALPL, AMBP, AMN, AMPH, AMY1A, AMY2A, AMY2B, ANG, ANGPTL1, ANGPTL2, ANGPTL3, ANGPTL6, ANO6, ANP32A, ANPEP, ANTXR1, ANXA1, ANXA10, ANXA11, ANXA13, ANXA2, ANXA3, ANXA4, ANXA5, ANXA6, ANXA7, AOC1, AOC3, AOX1, AP1B1, AP1G1, AP2B1, APCS, APEH, APEX1, APLP1, APLP2, APMAP, APOA1, APOA2, APOA4, APOB, APOC1, APOC2, APOC3, APOD, APOE, APOF, APOH, APOL1, APOM, APP, AQP1, AQP2, ARF4, ARG1, ARHGAP1, ARHGAP18, ARHGDIA, ARHGDIB, ARHGEF10L, ARL15, ARL3, ARMC5, ARMH4, ARPC1A, ARPC1B, ARPC2, ARPC3, ARPC4, ARPC5, ARPC5L, ARRDC1, ARSA, ARSB, ARSF, ART3, ART4, ASAH1, ASGR1, ASGR2, ASL, ASPA, ASPDH, ASRGL1, ASS1, ATF6, ATF6B, ATIC, ATOX1, ATP12A, ATP1A1, ATP1B1, ATP1B3, ATP5F1A, ATP5F1B, ATP6AP1, ATP6AP2, ATP6V0A1, ATP6V0A4, ATP6V0D1, ATP6V1A, ATP6V1B1, ATP6V1B2, ATP6V1D, ATP6V1E1, ATP6V1F, ATP6V1G1, ATP6V1H, ATRN, AXL, AZGP1, AZU1, B2M, B3GNT2, B3GNT3, B3GNT9, B4GALT1, B4GAT1, BAIAP2, BAIAP2L1, BAMBI, BANF1, BASP1, BBOX1, BCAM, BCAN, BCAS1, BCHE, BDH2, BGN, BHMT, BHMT2, BID, BIN1, BIN2, BKGD, BLMH, BLVRA, BLVRB, BMPR2, BNC2, BOC, BOLA2, BPGM, BPI, BPIFB1, BPIFB2, BPNT1, BPNT2, BRME1, BROX, BSG, BST1, BST2, BTD, BTLA, BTN2A1, BTN2A2, BTNL3, C11orf52, C16orf89, C18orf63, C1QA, C1QB, C1QC, C1QTNF5, C1R, C1RL, C1S, C1orf116, C1orf159, C1orf56, C2, C2CD2L, C3, C4A, C4B, C4BPA, C4BPB, C5, C6, C6orf120, C7, C8A, C8B, C8G, C9, CA1, CA12, CA2, CA4, CAB39, CACNA1H, CACNA2D1, CADM1, CADM2, CADM3, CADM4, CALB1, CALCA, CALML3, CALML5, CALR, CALU, CAMP, CAND1, CANT1, CANX, CAP1, CAPG, CAPN1, CAPN2, CAPN5, CAPN7, CAPNS1, CAPS, CAPZA1, CAPZA2, CAPZB, CARD18, CARHSP1, CARMIL1, CASP14, CAST, CAT, CAVIN2, CBR1, CC2D1A, CCDC149, CCL15, CCN1, CCN2, CCN3, CCN4, CCN5, CCS, CCT2, CCT3, CCT4, CCT5, CCT6A, CCT7, CCT8, CD14, CD151, CD160, CD163, CD163L1, CD177, CD200, CD209, CD248, CD27, CD276, CD2AP, CD300A, CD300C, CD300E, CD300LF, CD300LG, CD320, CD33, CD34, CD38, CD40, CD44, CD46, CD55, CD58, CD59, CD5L, CD63, CD7, CD74, CD82, CD83, CD84, CD9, CD93, CD99, CD99L2, CDA, CDC42, CDC42BPB, CDH1, CDH11, CDH13, CDH15, CDH16, CDH17, CDH19, CDH2, CDH20, CDH22, CDH3, CDH5, CDH6, CDH8, CDHR1, CDHR2, CDHR5, CDSN, CEACAM1, CEACAM19, CEACAM5, CEACAM6, CEACAM7, CEACAM8, CEL, CETP, CFB, CFD, CFH, CFHR1, CFHR2, CFHR5, CFI, CFL1, CFL2, CFP, CHCHD3, CHGA, CHGB, CHI3L1, CHIT1, CHL1, CHMP1B, CHMP2A, CHMP2B, CHMP3, CHMP4A, CHMP4B, CHMP4C, CHMP5, CHMP6, CHODL, CHP1, CILP, CILP2, CKB, CLCA4, CLEC14A, CLEC3B, CLEC4G, CLEC5A, CLEC7A, CLEC9A, CLIC1, CLIC3, CLIC4, CLMP, CLN5, CLPS, CLSTN1, CLSTN3, CLTB, CLTC, CLTRN, CLU, CLUL1, CMBL, CMPK1, CNDP1, CNDP2, CNN2, CNNM3, CNP, CNTFR, CNTN1, CNTN2, COCH, COL11A1, COL11A2, COL12A1, COL14A1, COL15A1, COL18A1, COL1A1, COL1A2, COL28A1, COL2A1, COL3A1, COL4A1, COL4A2, COL4A5, COL4A6, COL5A2, COL5A3, COL6A1, COL6A2, COL6A3, COL7A1, COLEC10, COLEC12, COMP, COMT, COPB2, CORO1A, CORO1B, CORO1C, COTL1, COX16, COX4I1, COX5B, COX6B1, CP, CPA4, CPAMD8, CPB2, CPE, CPM, CPN1, CPN2, CPNE3, CPNE8, CPPED1, CPQ, CPVL, CPXM2, CPZ, CR1, CRABP2, CRB2, CREB3L2, CREB3L3, CREG1, CRHBP, CRIM1, CRIP2, CRIPTO, CRISP3, CRISPLD2, CRK, CRKL, CRNN, CRTAC1, CRTC1, CRYAB, CRYL1, CRYM, CRYZ, CSF1, CSF1R, CSPG4, CSPG5, CSRP1, CST2, CST3, CST4, CST5, CST6, CSTA, CSTB, CTBS, CTSA, CTSB, CTSC, CTSD, CTSF, CTSG, CTSH, CTSL, CTSO, CTSS, CTSV, CTSZ, CTTN, CUBN, CUTA, CXADR, CXCL12, CXCL16, CYB5A, CYB5R3, CYBA, CYBB, CYBRD1, CYCS, CYFIP1, CYRIB, CYSTM1, CZIB, DAB2, DAG1, DAP, DBI, DBNL, DCBLD1, DCBLD2, DCD, DCDC2, DCHS1, DCN, DCTN2, DCXR, DDAH1, DDAH2, DDB1, DDC, DDR1, DDR2, DDT, DECR1, DEFA3, DEFA6, DEFB1, DHX9, DIRAS2, DKK3, DLK1, DLK2, DLST, DMBT1, DMKN, DNAH7, DNAJA2, DNASE1, DNASE2, DNER, DNM2, DNPH1, DPEP1, DPP3, DPP4, DPP7, DPT, DPYS, DSC1, DSC2, DSC3, DSG1, DSG2, DSG3, DSP, DST, DSTN, DYNC1H1, DYNC1I2, DYNLL1, EAPP, ECHS1, ECM1, EDNRB, EEF1A1, EEF1D, EEF1G, EEF2, EFCAB14, EFEMP1, EFEMP2, EFHD1, EFHD2, EFNA1, EFNA2, EFNA4, EFNA5, EFNB1, EGF, EGFR, EHD1, EHD3, EHD4, EIF3J, EIF5A, EIF6, ELANE, ELFN1, EMC10, EML2, ENDOD1, ENG, ENO1, ENOPH1, ENPEP, ENPP2, ENPP4, ENPP6, ENPP7, ENTPD5, EPCAM, EPDR1, EPHA1, EPHA10, EPHA2, EPHA4, EPHA7, EPHB2, EPHB3, EPHB4, EPHB6, EPHX2, EPS8, EPS8L1, EPS8L2, ERAP1, ERBB4, ERMAP, ERN1, ERO1A, ERP44, ESAM, ESD, EVPL, EXOC7, EXTL2, EZR, F10, F11, F11R, F12, F13B, F2, F2R, F5, F9, FABP1, FABP2, FABP3, FABP4, FABP5, FAH, FAHD1, FAM151A, FAM171A1, FAM174A, FAM234A, FAM3A, FAM3B, FAM3C, FASN, FASTKD3, FAT2, FAT4, FBLN1, FBLN2, FBLN5, FBLN7, FBN1, FBN2, FBP1, FBP2, FCAMR, FCER1A, FCER1G, FCER2, FCGBP, FCGR2A, FCGR3A, FCGR3B, FCGRT, FCN1, FCN2, FCN3, FCRL1, FDPS, FDX1, FETUB, FGA, FGB, FGD2, FGFBP2, FGFR1, FGFR2, FGFR3, FGFR4, FGG, FGL1, FGL2, FKBP1A, FLG, FLG2, FLNA, FLNB, FLNC, FLOT1, FLOT2, FLRT1, FLRT2, FLRT3, FMOD, FN1, FOLR1, FOLR2, FREM2, FRK, FRZB, FSTL1, FSTL3, FTCD, FTL, FUBP1, FUCA1, FUCA2, FURIN, FXYD2, FZD1, FZD4, FZD8, G6PD, GAA, GALC, GALK1, GALM, GALNS, GALNT1, GALNT18, GALNT7, GANAB, GAPDH, GAS1, GAS6, GASK1B, GATM, GBA1, GBE1, GC, GCA, GCHFR, GCNT2, GDA, GDF15, GDI2, GFPT1, GFRA3, GGACT, GGCT, GGH, GGT1, GGT6, GHR, GINM1, GIPC1, GIPC2, GK, GLA, GLB1, GLG1, GLIPR2, GLO1, GLOD4, GLRX, GLTP, GLUD1, GLUL, GM2A, GMFB, GMFG, GMPR2, GNA11, GNA13, GNAI1, GNAI2, GNAI3, GNAQ, GNAS, GNB1, GNB2, GNG12, GNG5, GNPDA1, GNPTG, GNS, GOLIM4, GOLM1, GORASP2, GOT1, GP1BA, GP2, GP5, GP6, GPA33, GPC1, GPC3, GPC4, GPD1, GPD1L, GPHN, GPI, GPLD1, GPNMB, GPR180, GPR37L1, GPRC5A, GPRC5B, GPRC5C, GPT, GPX1, GPX3, GPX4, GRB2, GRHPR, GRN, GSN, GSPT1, GSR, GSS, GSTA1, GSTA2, GSTM1, GSTM2, GSTM3, GSTO1, GSTP1, GSTT1, GTF2IRD2, GUCA2A, GUCA2B, GUSB, H1-2, H1-5, H2AC21, H4C1, HAAO, HABP2, HADHB, HAGH, HAMP, HARS1, HAVCR2, HBA1, HBB, HBD, HBM, HDAC6, HDGF, HDHD2, HEBP1, HEBP2, HEG1, HEPACAM2, HEXA, HEXB, HGD, HGFAC, HINT1, HK3, HLA-A, HLA-B, HLA-C, HLA-DMB, HLA-DRA, HLA-DRB1, HMCN1, HMCN2, HMGB1, HMGB2, HMGN2, HNMT, HNRNPA1, HNRNPA2B1, HNRNPC, HNRNPK, HP, HPCAL1, HPD, HPGD, HPN, HPR, HPRT1, HPX, HRC, HRG, HRNR, HS6ST2, HSP90AA1, HSP90AB1, HSP90B1, HSPA13, HSPA2, HSPA4, HSPA5, HSPA8, HSPA9, HSPB1, HSPD1, HSPE1, HSPG2, HSPH1, HTRA1, HTRA3, HUWE1, HYAL1, HYOU1, ICAM1, ICAM2, ICAM3, ICOSLG, IDE, IDH1, IDH2, IDS, IDUA, IFI30, IFNAR1, IFNAR2, IFT25, IGDCC4, IGF2, IGF2R, IGFALS, IGFBP2, IGFBP3, IGFBP4, IGFBP5, IGFBP6, IGFBP7, IGFLR1, IGL, IGLL1, IGLON5, IGSF11, IGSF8, IL10RB, IL13RA1, IL17RA, IL18, IL18BP, IL1R1, IL1R2, IL1RAP, IL1RN, IL2RA, IL2RB, IL4R, IL6R, IL6ST, IMPA2, IMPDH2, INAFM2, INHBB, INHBC, IQGAP1, IQGAP2, ISLR, ISM2, IST1, ITFG1, ITGA3, ITGAM, ITGAV, ITGB1, ITGB2, ITGB3, ITIH1, ITIH2, ITIH3, ITIH4, ITIH5, ITLN1, ITM2B, ITPRID2, IVL, IWS1, JAG1, JAM3, JAML, JCHAIN, JMJD8, JSRP1, JUP, KAZALD1, KCNE3, KCNQ2, KCP, KCTD12, KDM4C, KHK, KHSRP, KIAA0319L, KIAA1549, KIF12, KIF5B, KIR2DL1, KIR2DL3, KIRREL1, KIT, KL, KLK1, KLK10, KLK11, KLK13, KLK3, KLK6, KLK7, KLK8, KLKB1, KLRB1, KLRD1, KLRK1, KNG1, KPNB1, KPRP, KRAS, KREMEN1, KRT1, KRT10, KRT13, KRT14, KRT16, KRT17, KRT18, KRT19, KRT2, KRT36, KRT4, KRT5, KRT6A, KRT6B, KRT7, KRT78, KRT8, KRT80, KRT83, KRT9, L1CAM, L1TD1, LAG3, LAIR1, LAIR2, LAMA3, LAMA4, LAMA5, LAMB1, LAMB2, LAMC1, LAMP1, LAMP2, LAMP3, LAMTOR5, LAP3, LASP1, LAYN, LBP, LCAT, LCN1, LCN2, LCP1, LDHA, LDHB, LDLR, LDLRAD3, LEAP2, LEPR, LFNG, LGALS1, LGALS3, LGALS3BP, LGALS7, LGALS8, LGALS9, LGMN, LHPP, LIFR, LILRA1, LILRA5, LILRA6, LILRB1, LILRB4, LIN7C, LIPA, LMAN1, LMAN2, LMNA, LMNB1, LMTK3, LOX, LOXL1, LPA, LPL, LPP, LRG1, LRP1, LRP10, LRP11, LRP2, LRRC15, LRRC19, LRRC25, LRRC57, LRRN4, LRRN4CL, LRRTM2, LSAMP, LSM3, LSP1, LSR, LTA4H, LTBP1, LTBP2, LTBP3, LTBP4, LTBR, LTF, LUM, LY6D, LY6G6F, LY6H, LY75, LYN, LYPD1, LYPD2, LYPD3, LYPD6B, LYPLA1, LYPLA2, LYVE1, LYZ, MACROH2A1, MADCAM1, MAF1, MAG, MAMLD1, MAN1A1, MAN1B1, MAN1C1, MAN2A1, MAN2A2, MAN2B1, MAN2B2, MANBA, MANEA, MANSC1, MAOB, MAPT, MARCKS, MARCKSL1, MARVELD2, MASP1, MASP2, MAT2A, MATN4, MB, MBTPS1, MCAM, MDGA1, MDH1, MDH2, MDK, MEGF8, MEGF9, MELTF, MERTK, MFAP4, MFAP5, MFGE8, MGAM, MGAT1, MGAT5, MGP, MGST1, MIA2, MIA3, MIEN1, MIF, MILR1, MINPP1, MIOX, MITD1, MLEC, MME, MMP16, MMP2, MMP24OS, MMP7, MMP8, MMP9, MMRN1, MMRN2, MNDA, MOCS2, MOG, MOGAT2, MPO, MPST, MPZL1, MRC2, MSLN, MSN, MSRA, MST1, MT-CO2, MT1H, MT1X, MTAP, MTHFD1, MTOR, MTPN, MTURN, MUC1, MUC13, MUC20, MUC4, MUC5AC, MUC5B, MUC6, MUCL1, MVB12A, MVB12B, MVP, MXRA5, MXRA8, MYDGF, MYH9, MYL6, MYL9, MYLK, MYO1B, MYO1C, MYO1D, MYO5B, MYO6, MYOC, MYRF, MZB1, NAAA, NACA, NAGA, NAGK, NAGLU, NAMPT, NANS, NAP1L4, NAPA, NAPRT, NAPSA, NAXE, NBL1, NCAM1, NCAM2, NCAN, NCCRP1, NCMAP, NCR3LG1, NDRG1, NDRG2, NEBL, NECTIN1, NECTIN2, NECTIN3, NECTIN4, NEDD8, NEGR1, NELL1, NENF, NEO1, NEU1, NFASC, NFIB, NGFR, NHERF1, NHERF2, NHLRC3, NIBAN1, NIBAN2, NID1, NID2, NIT2, NME1, NME2, NNT, NOTCH1, NOTCH3, NPC1L1, NPC2, NPEPPS, NPHS2, NPM1, NPNT, NPR1, NPR3, NPTN, NPTXR, NQO1, NQO2, NRAS, NRCAM, NRP1, NRP2, NRXN3, NSF, NSFL1C, NT5C, NTM, NTRK1, NTRK2, NUCB1, NUCB2, NUCKS1, NUDT1, NUDT5, NUMA1, NUTF2, NXNL1, OAF, OGFOD3, OGN, OIT3, OLA1, OLFM1, OLFM4, OLR1, OMD, OPCML, OPLAH, OR5K4, ORM1, ORM2, OSCAR, OSMR, OTUB1, OXSR1, P2RX4, P4HB, PABPC1, PACSIN2, PACSIN3, PADI4, PAFAH1B1, PAFAH1B2, PAFAH1B3, PAH, PAK2, PALS1, PAM, PAPLN, PAPPA2, PARD3B, PARD6B, PARK7, PATJ, PAXX, PBLD, PCBD1, PCBP1, PCBP2, PCDH1, PCDH12, PCDH17, PCDH19, PCDH7, PCDH9, PCDHA10, PCDHA11, PCDHA4, PCDHGA2, PCDHGC3, PCDHGC5, PCK1, PCK2, PCOLCE, PCOLCE2, PCSK1N, PCYOX1, PCYT2, PDCD10, PDCD1LG2, PDCD6, PDCD6IP, PDGFB, PDGFRA, PDGFRB, PDIA3, PDIA4, PDIA5, PDLIM5, PDXK, PDZK1, PDZK1IP1, PEA15, PEAR1, PEBP1, PEBP4, PECAM1, PEF1, PEPD, PF4, PFKL, PFN1, PFN2, PGA3, PGAM1, PGC, PGD, PGK1, PGLS, PGLYRP1, PGLYRP2, PGM1, PGRMC1, PHF6, PHGDH, PHPT1, PI15, PI16, PI3, PI4K2A, PIANP, PIAS4, PIGR, PIK3IP1, PILRA, PIP, PIP4K2A, PKD1, PKLR, PKM, PKP1, PLA2G15, PLAT, PLAU, PLAUR, PLBD1, PLBD2, PLCD1, PLD3, PLEC, PLEKHB1, PLG, PLGLB1, PLIN3, PLOD1, PLOD2, PLOD3, PLP2, PLS1, PLS3, PLXDC1, PLXDC2, PLXNB1, PLXNB2, PLXND1, PMM2, PNP, PNPLA8, PNPO, PODXL, PODXL2, POMGNT1, PON1, POTEF, POTEJ, PPA1, PPBP, PPIA, PPIB, PPIC, PPL, PPP1CA, PPP1CB, PPP1R7, PPP2R1A, PPP2R5A, PPT1, PPT2, PRCP, PRDX1, PRDX2, PRDX3, PRDX4, PRDX5, PRDX6, PRELP, PRG2, PRH1, PRKAR2A, PRKCSH, PRND, PRNP, PROC, PROCR, PROM1, PROM2, PROS1, PROZ, PRR4, PRSS2, PRSS23, PRSS27, PRSS8, PRTN3, PSAP, PSAT1, PSCA, PSG5, PSMA1, PSMA2, PSMA3, PSMA4, PSMA5, PSMA6, PSMA7, PSMB1, PSMB2, PSMB4, PSMB5, PSMB6, PSMC2, PSMC5, PSMD2, PSMD9, PSME1, PSME2, PSPH, PTER, PTGDS, PTGES3, PTGFRN, PTGR1, PTGR2, PTK7, PTMA, PTPA, PTPN13, PTPRC, PTPRD, PTPRF, PTPRG, PTPRJ, PTPRK, PTPRM, PTPRN, PTPRO, PTPRS, PTPRZ1, PTTG1IP, PTX3, PVALB, PVR, PVRIG, PXDN, PYCARD, PYGL, PZP, QDPR, QPCT, QPRT, QSOX1, RAB10, RAB11FIP1, RAB14, RAB1A, RAB1B, RAB25, RAB27A, RAB29, RAB2A, RAB35, RAB3D, RAB4A, RAB4B, RAB5A, RAB5B, RAB5C, RAB7A, RAB8A, RAB8B, RAC1, RAC2, RACK1, RAD23B, RALA, RALB, RALBP1, RAMP3, RAN, RANBP1, RAP1B, RAP1GAP, RAP2B, RARRES1, RARRES2, RBBP9, RBKS, RBP1, RBP2, RBP4, RBP5, RCN3, RDX, RECK, REG1A, REG3A, RELT, RENBP, RETN, RFC4, RGMA, RHCG, RHOA, RHOC, RHOF, RHOG, RIDA, RNASE1, RNASE2, RNASE3, RNASE4, RNASE7, RNASET2, RNF13, RNF149, RNF150, RNF167, RNF180, RNF213, RNH1, RNPEP, ROBO4, ROR1, ROR2, RP2, RPL10, RPL11, RPL12, RPL3L, RPL7A, RPL8, RPLP0, RPLP2, RPN1, RPS14, RPS19, RPS2, RPS28, RPS4X, RPS6, RPSA, RRAS, RRAS2, RSPO3, RTN4, RTN4R, RTN4RL2, S100A10, S100A11, S100A12, S100A13, S100A14, S100A16, S100A2, S100A4, S100A6, S100A7, S100A8, S100A9, S100P, SAA4, SACK1E, SAMM50, SBSN, SCARB2, SCEL, SCG2, SCGB1A1, SCGB1D2, SCIN, SCN1B, SCN3B, SCNN1A, SCNN1G, SCPEP1, SCRN1, SCRN2, SCUBE1, SCUBE2, SDC1, SDC2, SDC4, SDCBP, SDCBP2, SDF4, SDK1, SDSL, SECTM1, SELENBP1, SELENOF, SELENOP, SELL, SEMA4A, SEMA4B, SEMA5A, SEMA7A, SEMG1, SERBP1, SERINC3, SERPINA1, SERPINA3, SERPINA4, SERPINA5, SERPINA6, SERPINA7, SERPINB1, SERPINB12, SERPINB13, SERPINB2, SERPINB3, SERPINB4, SERPINB5, SERPINB6, SERPINB8, SERPINC1, SERPIND1, SERPINF1, SERPINF2, SERPING1, SERPINI1, SET, SEZ6L2, SFN, SFPQ, SFRP1, SFRP4, SGSH, SH3BGRL, SH3BGRL3, SH3GL1, SHBG, SHISA5, SHISA6, SHISA7, SHMT1, SHROOM3, SIAE, SIGLEC1, SIGLEC14, SIPA1L1, SIRPA, SIRPB1, SIRPB2, SKP1, SLAMF1, SLAMF8, SLC10A3, SLC12A1, SLC12A3, SLC13A2, SLC13A3, SLC15A2, SLC22A2, SLC22A6, SLC22A8, SLC23A1, SLC25A3, SLC25A5, SLC26A4, SLC28A1, SLC2A5, SLC35F6, SLC36A2, SLC38A10, SLC39A14, SLC39A5, SLC3A1, SLC3A2, SLC44A2, SLC44A4, SLC47A1, SLC47A2, SLC4A4, SLC5A1, SLC5A10, SLC5A12, SLC5A2, SLC6A19, SLC6A8, SLIT1, SLITRK1, SLITRK5, SLK, SLPI, SLURP1, SMIM24, SMIM5, SMO, SMPD1, SMPDL3A, SMPDL3B, SMR3B, SNAP23, SNCG, SNED1, SNX18, SNX2, SNX3, SOD1, SOD2, SOD3, SORD, SORL1, SORT1, SPAG9, SPARC, SPARCL1, SPINK1, SPINK5, SPINT1, SPINT2, SPOCK1, SPOCK2, SPP1, SPP2, SPPL2A, SPRR1A, SPRR1B, SPRR2A, SPRR2D, SPRR3, SPTAN1, SPTBN1, SRGN, SRI, SSB, SSC5D, ST13, ST14, ST3GAL6, ST6GAL1, ST6GAL2, STAB1, STAB2, STC1, STIP1, STK24, STMN1, STOM, STRADB, STX3, STX7, STXBP2, STXBP4, SUB1, SULF2, SULT1A1, SULT1C2, SUMF1, SUMO2, SUSD2, SUSD5, SYNPO2, SYPL1, TAC1, TAC3, TACSTD2, TAF10, TAGLN2, TALDO1, TAOK1, TAX1BP1, TBC1D10A, TBCA, TCF24, TCN1, TCN2, TCP1, TCTN3, TEC, TF, TFF1, TFF2, TFF3, TFIP11, TFPI, TFPI2, TGFBR1, TGFBR2, TGFBR3, TGM3, TGM4, TGOLN2, THBD, THBS1, THBS2, THBS4, THSD7A, THY1, TIMP1, TIMP2, TINAG, TINAGL1, TJP1, TJP2, TKFC, TKT, TLN1, TLR2, TM7SF3, TM9SF2, TMED1, TMED4, TMED9, TMEM106A, TMEM106B, TMEM132A, TMEM192, TMEM198, TMEM25, TMEM59, TMPRSS13, TMPRSS2, TMT1A, TNC, TNFRSF10C, TNFRSF11A, TNFRSF12A, TNFRSF14, TNFRSF17, TNFRSF1A, TNFRSF1B, TNFRSF8, TNR, TNXB, TOLLIP, TOM1L1, TOMM70, TOR1AIP1, TPD52L2, TPI1, TPM1, TPM3, TPM4, TPMT, TPP1, TPST2, TPT1, TREH, TREM2, TRHDE, TRIM47, TRPM6, TSG101, TSLIG1, TSPAN1, TSTD1, TTC38, TTN, TTR, TTYH2, TTYH3, TUBA1B, TUBA4A, TUBB, TUBB2A, TUBB4B, TWF1, TWSG1, TXN, TXN2, TXNDC17, TXNDC5, TXNL1, TYMP, TYRO3, UBA1, UBE2L3, UBE2N, UBE2V1, UBL3, UBQLN1, UBQLN2, UCHL1, UEVLD, UGDH, UGP2, ULBP3, ULK3, UMOD, UNC5C, UPB1, UPK2, UPK3A, UQCRC1, URB1, URM1, USP14, USP5, VAMP2, VAMP8, VAPA, VASN, VASP, VAT1, VCAM1, VCAN, VCL, VCP, VDAC1, VDAC2, VDAC3, VEGFC, VGF, VIL1, VIM, VIT, VMO1, VNN1, VPS25, VPS28, VPS37B, VPS37D, VPS4A, VPS4B, VSIG2, VSIG4, VSIR, VTA1, VTCN1, VTN, VWA1, VWA7, VWF, WAS, WASF2, WASL, WDR1, WFDC1, WFDC2, WIPF2, WNK1, XPNPEP1, XPNPEP2, XYLT1, YBX1, YBX3, YES1, YIPF3, YWHAB, YWHAE, YWHAG, YWHAH, YWHAQ, YWHAZ, ZDBF2, ZDHHC1, ZG16B, ZGRF1, ZNF790, ZYX

Column: EMMM-13-e13257-s005.xlsx-large_cluster_1-Gene_Names
Caption: with the Gene ontology (GO)‐term “extracellular exosome” as well as other significant terms (Dataset **EV4**)  Dataset EV4  Click here for additional data file
Genes (199): ACADM, ACTN1, ACTR3, AHNAK, ALAD, ALDH4A1, ALDOA, ALDOC, ANP32A, ANXA1, ANXA10, ANXA2, ANXA3, APMAP, ARHGDIB, ARPC1B, AZU1, BLMH, BPI, C1orf116, CAP1, CAPN1, CARD18, CAT, CCT2, CD177, CDA, CEACAM7, CFL1, CFP, CLCA4, CLTB, CNN2, COL7A1, CORO1A, COX4I1, COX5B, COX6B1, CRISP3, CRNN, CTSG, CYB5A, CYB5R3, CYBA, CYBB, CYRIB, DAP, DYNC1I2, ECM1, ELANE, ENO1, ERO1A, EVPL, FABP5, FCER1G, FCN1, FLG, FLG2, FSTL3, G6PD, GAPDH, GCA, GGCT, GIPC1, GLUL, GP2, GSR, H1-2, H1-5, H4C1, HARS1, HINT1, HMGB1, HMGB2, HNRNPA2B1, HNRNPC, HPCAL1, HSPA8, HSPB1, HSPE1, IDE, IL18, ITGAM, IVL, KLK10, KLK13, KLK6, KLK7, KLK8, KRT4, LAMTOR5, LCP1, LMNA, LMNB1, LSM3, LSP1, LTA4H, LTF, LYN, MACROH2A1, MAPT, MMP8, MMP9, MNDA, MPO, MT-CO2, MVP, MYH9, MYL6, NACA, NAMPT, NCCRP1, NEDD8, NIBAN2, NPM1, P4HB, PABPC1, PATJ, PDIA3, PDLIM5, PEA15, PGD, PGK1, PI3, PKP1, PLBD1, PLOD1, PLP2, PPL, PRDX5, PRSS27, PRTN3, PSMA1, PSMA2, PSMA4, PSMB4, PSMB6, PSMD9, PTPRC, PTX3, PYGL, RAC2, RAD23B, RENBP, RNASE3, RPL12, RPLP0, RPLP2, RPS14, RPS2, RPS6, S100A10, S100A11, S100A12, S100A14, S100A16, S100A2, S100A4, S100P, SBSN, SCEL, SEMA7A, SERBP1, SERPINB1, SERPINB12, SERPINB13, SERPINB2, SERPINB3, SERPINB4, SERPINB5, SFN, SLC25A5, SPPL2A, SPRR1A, SPRR1B, SPRR2A, SPRR2D, SPRR3, SRGN, STMN1, STX7, SUB1, TJP1, TKT, TMT1A, TPM1, TPM3, TPM4, TTYH3, TUBB, TXN, USP14, VAPA, VASP, VPS37B, WASL, WIPF2, YBX1, YWHAQ

Column: EMMM-13-e13257-s005.xlsx-large_cluster_2-Gene_Names
Caption: with the Gene ontology (GO)‐term “extracellular exosome” as well as other significant terms (Dataset **EV4**)  Dataset EV4  Click here for additional data file
Genes (581): ABI3BP, ACAN, ACSM2B, ACVR1, ACVR1B, ADAM8, ADAMDEC1, ADAMTS1, ADAMTSL2, ADAMTSL3, ADAMTSL4, ADGRB3, ADGRG2, ADGRL1, ADGRL2, ADGRL3, ADGRL4, ADM, ADRM1, AGA, AGTR1, AK1, AMBP, AMPH, AMY1A, AMY2A, AMY2B, APEH, APLP1, APOC2, APOC3, APOF, APP, ARG1, ARL15, ARMH4, ASGR1, ATP6AP1, ATP6V0A4, ATP6V1B2, AXL, BAIAP2L1, BAMBI, BASP1, BCAM, BCAN, BCAS1, BKGD, BMPR2, BSG, BST2, BTLA, BTN2A1, C11orf52, C1QA, C1QB, C1QTNF5, C1RL, C1orf159, C1orf56, C2CD2L, C6orf120, C7, CADM1, CADM2, CADM4, CALCA, CALML5, CALU, CAPN5, CAPZA2, CARHSP1, CAST, CCDC149, CCL15, CCN1, CCN2, CCN3, CCN4, CCN5, CD160, CD163, CD163L1, CD200, CD248, CD27, CD276, CD300A, CD300C, CD300E, CD300LG, CD320, CD33, CD34, CD44, CD46, CD55, CD58, CD59, CD5L, CD7, CD74, CD82, CD83, CD99, CD99L2, CDH1, CDH13, CDH17, CDH19, CDH2, CDH20, CDH6, CDH8, CDSN, CEACAM1, CEACAM19, CEACAM5, CEACAM6, CEACAM8, CFL2, CHGA, CHGB, CHMP2B, CHODL, CLEC4G, CLEC5A, CLEC7A, CLEC9A, CLPS, CNNM3, COL11A1, COL11A2, COL12A1, COL14A1, COL1A1, COL1A2, COL28A1, COL2A1, COL3A1, COL5A2, COL5A3, COLEC10, COLEC12, COMT, CREB3L2, CREB3L3, CRIM1, CRIP2, CRIPTO, CRK, CSF1, CSF1R, CSPG5, CSTA, CSTB, CTBS, CTSB, CTSS, CTTN, CXCL16, CYCS, DBI, DCD, DCHS1, DCN, DCTN2, DEFA3, DEFA6, DEFB1, DIRAS2, DLK1, DLK2, DLST, DMBT1, DMKN, DNER, DSC3, DSG1, EDNRB, EFCAB14, EMC10, EPCAM, EPS8, EPS8L1, ERAP1, ERBB4, ESAM, F10, F2, F2R, F5, FAM174A, FBLN1, FBLN2, FBLN5, FBN1, FBN2, FCAMR, FCER1A, FCER2, FCGR3A, FCN2, FDPS, FDX1, FGA, FGFBP2, FGFR1, FGFR2, FGFR3, FGFR4, FKBP1A, FLNA, FLNB, FLNC, FN1, FSTL1, FURIN, FXYD2, FZD1, FZD4, GAA, GAS1, GASK1B, GFRA3, GGH, GHR, GLA, GNG5, GOLIM4, GORASP2, GP6, GPHN, GPR37L1, GPRC5A, GPRC5B, GPRC5C, GRN, GSPT1, GSS, GUSB, HAVCR2, HEBP2, HEG1, HEPACAM2, HLA-DMB, HMCN1, HMGN2, HRC, HRNR, HTRA1, HUWE1, ICAM1, ICAM2, ICAM3, ICOSLG, IDS, IGF2, IGFBP3, IGFBP5, IGFLR1, IGLON5, IL10RB, IL13RA1, IL18BP, IL1R1, IL1RN, IL2RA, IL4R, INAFM2, INHBB, ISM2, ITFG1, ITGB1, ITM2B, JAG1, JAM3, JSRP1, JUP, KAZALD1, KCNE3, KHSRP, KIAA0319L, KIF5B, KIR2DL1, KIRREL1, KIT, KLK1, KLRD1, KLRK1, KPRP, KRT1, KRT10, KRT13, KRT14, KRT16, KRT17, KRT2, KRT5, KRT6A, KRT6B, KRT80, KRT9, LAIR1, LAMA3, LAMA4, LAMA5, LAMB2, LAMC1, LAMP2, LAYN, LDLR, LDLRAD3, LEAP2, LEPR, LFNG, LGALS3BP, LGALS7, LIFR, LILRA5, LMTK3, LOX, LOXL1, LPA, LPP, LRP1, LRP10, LRRC25, LRRN4CL, LSAMP, LTBP1, LTBP2, LTBP3, LTBP4, LTBR, LY6D, LY6H, LYPD1, LYPD2, LYPD3, LYPLA2, MADCAM1, MAG, MAN1B1, MANBA, MARCKS, MATN4, MCAM, MDK, MEGF9, MELTF, MFAP5, MGAM, MGAT1, MIA2, MILR1, MINPP1, MMP24OS, MMRN1, MPZL1, MRC2, MST1, MT1H, MT1X, MTOR, MTPN, MUC1, MUC20, MUCL1, MXRA8, MYLK, MYRF, MZB1, NAGK, NAP1L4, NBL1, NCAM1, NCAN, NCMAP, NCR3LG1, NECTIN3, NECTIN4, NEGR1, NENF, NFIB, NGFR, NHLRC3, NIBAN1, NNT, NOTCH1, NOTCH3, NPNT, NPTN, NRP2, NSFL1C, NTM, NTRK1, NTRK2, NUMA1, OIT3, OPCML, OPLAH, PALS1, PAPLN, PCBD1, PCDH1, PCDH17, PCDH7, PCDH9, PCOLCE2, PCSK1N, PDCD1LG2, PDGFB, PDGFRA, PDGFRB, PDIA5, PEAR1, PECAM1, PGRMC1, PI15, PI4K2A, PIK3IP1, PIP, PLAUR, PLEC, PLEKHB1, PLXDC1, PLXNB1, PLXND1, PODXL2, PPP1R7, PRDX3, PRELP, PRNP, PROCR, PROM2, PRR4, PSAP, PSCA, PTK7, PTPN13, PTPRD, PTPRJ, PTPRN, PTPRZ1, PTTG1IP, PVALB, PVRIG, PXDN, QPCT, QSOX1, RCN3, RELT, RETN, RHOG, RNASE1, RNASE2, RNASE7, RNF13, RNF150, RNF167, ROBO4, ROR1, ROR2, RTN4, S100A7, S100A8, S100A9, SCN3B, SCNN1G, SCRN1, SCUBE1, SCUBE2, SDCBP2, SDF4, SECTM1, SELENBP1, SELENOP, SERPIND1, SEZ6L2, SFRP4, SGSH, SH3BGRL3, SHISA5, SHISA6, SHISA7, SIRPA, SIRPB1, SIRPB2, SLC10A3, SLC26A4, SLC28A1, SLC38A10, SLC39A14, SLC44A2, SLURP1, SMIM5, SMO, SMR3B, SNX18, SOD1, SORT1, SPARC, SPARCL1, SPINK1, SPINK5, SPINT2, SPOCK1, SPOCK2, SPP1, ST6GAL2, STAB1, SULF2, SUMO2, SUSD5, TAC3, TACSTD2, TAF10, TAOK1, TCN2, TCTN3, TFF1, TFF2, TFF3, TFPI, TFPI2, TGFBR1, TGFBR2, TGM3, TGM4, TGOLN2, THBD, THBS2, THBS4, THSD7A, THY1, TINAG, TINAGL1, TJP2, TM9SF2, TMED1, TMEM59, TMPRSS13, TNC, TNFRSF10C, TNFRSF11A, TNFRSF12A, TNFRSF14, TNFRSF17, TNFRSF1A, TNFRSF1B, TNFRSF8, TNXB, TOMM70, TPD52L2, TRPM6, TWSG1, TXNDC5, UBL3, ULK3, UMOD, UPK2, UPK3A, VAMP2, VEGFC, VGF, VIT, VMO1, VSIG2, VTA1, VTCN1, VWF, WAS, WFDC1, WFDC2, XYLT1, YBX3, YIPF3, ZDHHC1, ZNF790, ZYX

Column: EMMM-13-e13257-s005.xlsx-large_cluster_3-Gene_Names
Caption: with the Gene ontology (GO)‐term “extracellular exosome” as well as other significant terms (Dataset **EV4**)  Dataset EV4  Click here for additional data file
Genes (628): A2M, ABCB1, ACAT2, ACE, ACLY, ACO1, ACP2, ACP3, ACTBL2, ACTG2, ACTN4, ACTR2, ACY1, ACY3, ADGRG1, ADH5, ADIRF, AEBP1, AFM, AHCY, AIF1L, AK2, AKR1A1, AKR1B1, AKR1B10, AKR1C2, AKR1C3, AKR7A2, AKR7A3, ALB, ALDH1A1, ALDH1A3, ALDH1L1, ALDH2, ALDH7A1, ALDH8A1, ALDH9A1, ALDOB, ANG, ANO6, ANPEP, ANXA11, ANXA4, ANXA5, ANXA6, ANXA7, AOC3, AP1G1, APLP2, APOA1, APOA2, APOC1, APOE, APOL1, AQP1, AQP2, ARF4, ARHGAP18, ARHGDIA, ARHGEF10L, ARL3, ARPC1A, ARPC2, ARPC4, ARPC5, ARPC5L, ARRDC1, ASL, ASPA, ASPDH, ASRGL1, ASS1, ATF6, ATIC, ATP12A, ATP1A1, ATP1B1, ATP5F1B, ATP6V0A1, ATP6V0D1, ATP6V1A, ATP6V1B1, ATP6V1D, ATP6V1E1, ATP6V1F, ATP6V1G1, ATP6V1H, ATRN, B3GNT2, B4GAT1, BAIAP2, BBOX1, BDH2, BHMT, BHMT2, BID, BLVRA, BNC2, BRME1, BROX, C18orf63, C1QC, C2, C3, C4BPA, C6, C8A, C8B, CA2, CA4, CACNA2D1, CALB1, CALML3, CAND1, CANT1, CAPG, CAPN2, CAPNS1, CAPS, CAPZA1, CAPZB, CBR1, CCT4, CCT5, CCT6A, CCT7, CD2AP, CD63, CD9, CDC42, CDHR5, CEL, CFB, CFH, CFI, CHMP1B, CHMP2A, CHMP3, CHMP4A, CHMP4B, CHMP5, CHMP6, CHP1, CKB, CLIC1, CLIC3, CLIC4, CLTC, CLTRN, CMBL, CMPK1, CNDP2, CNP, COL6A1, CORO1B, CORO1C, CPAMD8, CPE, CPN1, CPNE3, CPPED1, CPVL, CRB2, CRHBP, CRISPLD2, CRKL, CRYAB, CRYL1, CRYM, CRYZ, CSPG4, CSRP1, CTSD, CTSF, CUBN, CXCL12, CYBRD1, CYFIP1, CYSTM1, DAB2, DCBLD2, DCDC2, DCXR, DDC, DDT, DECR1, DNAH7, DNAJA2, DNASE1, DNM2, DNPH1, DPEP1, DPP3, DPP4, DPYS, DSP, DST, DYNC1H1, DYNLL1, ECHS1, EEF1A1, EEF2, EFHD1, EFNA5, EHD1, EHD3, EHD4, EIF3J, EIF5A, EIF6, ELFN1, EML2, ENPP7, EPHX2, EPS8L2, ERN1, ESD, EXTL2, EZR, F11, F13B, FAH, FAM151A, FAM3B, FASN, FASTKD3, FAT2, FBP1, FBP2, FGB, FGG, FGL2, FLOT1, FLOT2, FMOD, FREM2, FRK, FTCD, FUCA1, FZD8, GALK1, GALNT1, GALNT18, GATM, GBE1, GC, GDA, GDI2, GFPT1, GGACT, GGT1, GIPC2, GK, GLIPR2, GLO1, GLOD4, GLUD1, GNA11, GNA13, GNAI1, GNAI2, GNAI3, GNAQ, GNAS, GNB1, GNB2, GNG12, GNPDA1, GOT1, GPC1, GPC3, GPC4, GPD1, GPD1L, GPI, GPNMB, GPX1, GPX4, GRB2, GRHPR, GSTA1, GSTA2, GSTM2, GSTM3, GSTO1, GSTP1, GSTT1, GTF2IRD2, H2AC21, HAAO, HAGH, HDHD2, HEBP1, HGD, HGFAC, HNMT, HNRNPK, HP, HPR, HPRT1, HRG, HSP90AA1, HSP90AB1, HSP90B1, HSPA5, HYAL1, IDH1, IDH2, IFI30, IFNAR1, IGF2R, IL2RB, IL6ST, IMPA2, IMPDH2, IQGAP2, IST1, ITGA3, ITGB2, ITIH1, ITIH2, ITIH3, ITIH4, ITIH5, IWS1, KHK, KIF12, KLK11, KLK3, KLKB1, KPNB1, KRT83, L1CAM, L1TD1, LAMP1, LAMP3, LAP3, LCAT, LDHA, LDHB, LHPP, LIN7C, LIPA, LRP11, LRP2, LRRC19, LRRC57, LRRN4, LY75, MAN1A1, MAN1C1, MARCKSL1, MARVELD2, MAT2A, MBTPS1, MDH1, MIEN1, MIF, MIOX, MITD1, MME, MMP2, MMP7, MSN, MSRA, MTAP, MTHFD1, MUC4, MVB12A, MVB12B, MYL9, MYO1B, MYO1C, MYO5B, MYO6, NANS, NAPA, NAPRT, NDRG1, NEO1, NHERF1, NHERF2, NIT2, NME1, NME2, NPHS2, NQO2, NRAS, NRCAM, NSF, NUCKS1, NUDT5, NXNL1, OLR1, OSCAR, OXSR1, P2RX4, PACSIN2, PACSIN3, PAFAH1B1, PAFAH1B2, PAH, PAM, PARD3B, PARK7, PBLD, PCBP1, PCDHA4, PCDHGC3, PCK1, PCK2, PCYT2, PDCD6IP, PDXK, PDZK1, PDZK1IP1, PEBP1, PEPD, PFKL, PGAM1, PHF6, PHGDH, PIANP, PKLR, PKM, PLS1, PLS3, PLXDC2, PMM2, PNP, PNPO, PODXL, PON1, POTEF, PPA1, PPIA, PPP1CA, PPP1CB, PPP2R1A, PPT1, PPT2, PRDX1, PRDX2, PRDX6, PRKAR2A, PRKCSH, PROC, PROM1, PROS1, PRSS23, PRSS8, PSAT1, PSMA3, PSMA6, PSMA7, PSMB5, PSMC2, PSMC5, PSME2, PSPH, PTER, PTMA, PTPRO, PZP, QDPR, RAB10, RAB11FIP1, RAB1A, RAB1B, RAB27A, RAB29, RAB2A, RAB35, RAB3D, RAB5A, RAB5B, RAB5C, RAB7A, RAB8A, RAB8B, RAC1, RACK1, RALA, RALB, RAMP3, RAN, RAP1B, RAP1GAP, RAP2B, RARRES1, RBP5, RDX, RHCG, RHOA, RHOC, RHOF, RNASE4, RNF149, RNF213, RNH1, RP2, RPL10, RPL11, RPS4X, RRAS, RRAS2, RSPO3, RTN4R, RTN4RL2, S100A13, S100A6, SAA4, SACK1E, SCARB2, SCG2, SCPEP1, SDC1, SDC2, SDC4, SDCBP, SDK1, SEMA5A, SERPINB6, SERPINB8, SERPINI1, SET, SHMT1, SLC12A1, SLC12A3, SLC13A2, SLC15A2, SLC23A1, SLC2A5, SLC35F6, SLC36A2, SLC3A1, SLC44A4, SLC47A1, SLC47A2, SLC5A1, SLC5A10, SLC5A12, SLC5A2, SLC6A19, SLK, SMIM24, SMPDL3B, SNAP23, SNCG, SNED1, SNX3, SORD, SRI, ST13, ST14, ST3GAL6, ST6GAL1, STC1, STK24, STOM, STX3, STXBP2, STXBP4, SULT1A1, SULT1C2, SYNPO2, TAGLN2, TBC1D10A, TCP1, TF, THBS1, TIMP1, TIMP2, TKFC, TMEM106A, TMEM192, TMEM198, TMPRSS2, TOLLIP, TPI1, TPMT, TREH, TRHDE, TRIM47, TSG101, TSPAN1, TSTD1, TTC38, TTN, TTYH2, TUBA1B, TUBA4A, TUBB2A, TUBB4B, TWF1, TXNDC17, TYRO3, UBA1, UBE2L3, UBE2N, UBE2V1, UEVLD, UGDH, UGP2, UPB1, USP5, VAMP8, VASN, VAT1, VCL, VCP, VIL1, VIM, VPS28, VPS37D, VPS4A, VPS4B, VWA1, WASF2, WDR1, XPNPEP1, XPNPEP2, YWHAB, YWHAE, YWHAG, YWHAH, YWHAZ, ZGRF1
